Paper: PMC11383589
Gene lists read by software from the paper's tables and supplementary files (Rummagene). Names were converted to human gene symbols, whatever the organism studied; row order is not kept.

Column: jciinsight-9-176963-s178.pdf-0-FAS
Genes (12): CCL3 CXCL8 FCGR3A GNLY GZMA GZMB GZMK IFITM3 LYZ NFKBIA NKG7 S100A8

Column: jciinsight-9-176963-s178.pdf-1-ITGAM
Genes (21): CCL3 CD8A CXCL8 FAS FOXP3 GNLY GZMA GZMB GZMH GZMK IFI44L IFITM3 IL2RB ITGB1 KLRB1 LILRA4 LYZ NFKBIA NKG7 S100A8 SELL

Column: jciinsight-9-176963-s182.xls-gdT-genes
Genes (1349): A2M AASDHPPT ABCE1 ABCF1 ABHD17A ABLIM1 ACAA2 ACSL5 ACTB ACTG1 ACTN4 ACTR2 ADAM10 ADAP1 ADAT2 ADD3 ADGRE5 ADGRG1 AGGF1 AHNAK AIF1 AIMP1 AKAP13 AKAP19 AKAP7 AKAP8L AKAP9 AKNA AKR1B1 AKT1S1 ALOX5AP AMD1 ANAPC16 ANAPC5 ANKH ANKRD11 ANKRD12 ANKRD26 ANKRD36 ANKRD49 ANP32E ANTKMT ANXA1 ANXA2 ANXA5 APBB1 APC APEH APOBEC3G AQP3 ARAP2 AREG ARGLU1 ARHGAP12 ARHGAP26 ARHGAP30 ARHGEF3 ARID1A ARID1B ARID4A ARID4B ARID5B ARL14EP ARL4C ARL6IP5 ARPC1B ARPC2 ARPC5L ASCL2 ATAD2 ATAD3C ATF7IP ATF7IP2 ATG2A ATM ATOX1 ATP2A2 ATP2B1 ATP2B4 ATP5F1E ATP5MG ATP5PB ATP6AP2 ATP6V1D ATRX B2M BANP BAX BAZ1A BBX BCL11B BCL2 BCLAF1 BCR BCS1L BDP1 BHLHE40 BIN2 BIRC6 BKGD BNIP2 BOD1L1 BORA BPTF BST2 BTBD7 BTG1 BTG2 BTN2A1 BTN3A2 C11orf58 C12orf43 C12orf57 C12orf75 C1orf162 C1orf21 CACYBP CALM1 CALR CALU CAMK4 CAMLG CARD16 CASP8 CASP8AP2 CAST CAVIN2 CBLB CCDC152 CCDC174 CCDC186 CCDC25 CCDC59 CCL28 CCL3 CCL3L1 CCL4 CCL4L2 CCL5 CCND2 CCND3 CCNL1 CCNYL1 CCR10 CCT2 CD160 CD2 CD226 CD247 CD27 CD300A CD38 CD3D CD3G CD44 CD5 CD52 CD53 CD58 CD63 CD69 CD7 CD74 CD79B CD81 CD84 CD8A CD8B CD9 CD96 CD99 CDC14A CDC25B CDC42EP3 CDK5RAP3 CDK6 CEBPB CEBPD CEBPZ CELF1 CELF2 CEMIP2 CENPF CEP162 CEP290 CEP350 CEP78 CEP83 CFDP1 CFL1 CFLAR CGRRF1 CHCHD10 CHD1 CHD2 CHD3 CHD4 CHD9 CHERP CHI3L2 CHPF2 CHST12 CHURC1 CIB1 CIRBP CIRSR CISH CITED2 CKLF CLDND1 CLDND2 CLEC2B CLEC2D CLIC1 CLIC3 CLIP4 CLU CMC1 CMPK2 CNN2 COG3 COL6A1 COMMD6 COMT CORO1A CORO1B CORO7 COTL1 COX5A COX6B1 COX7C CPEB3 CPNE2 CREBRF CREM CRIP1 CS CSKMT CSNK1E CSPP1 CSRNP1 CST7 CTCF CTDSP1 CTSC CTSD CTSS CTSW CUEDC2 CUL3 CWF19L2 CX3CR1 CXCR4 CYB5D2 CYBA CYCS CYLD CYP51A1 CYTH1 CYTH4 CZIB DAAM1 DBF4 DCAF16 DCP2 DDIT4 DDX17 DDX21 DDX24 DDX3X DDX3Y DDX46 DDX5 DDX6 DEAF1 DEK DFFB DGKD DHRS7 DHTKD1 DHX36 DIAPH1 DIP2A DNAJA1 DNAJB1 DNAJB14 DNAJB6 DNAJC1 DNAJC13 DNAJC15 DNAJC2 DNTTIP2 DOK2 DSTN DTHD1 DUSP1 DUSP10 DUSP2 DUT DYNC1H1 DYNC1I2 DYNLL1 EEA1 EEF1A1 EEF1B2 EEF1D EEF1G EEFSEC EFHD2 EGFL8 EGR1 EIF1 EIF2AK2 EIF2S2 EIF3F EIF4A1 EIF4A2 EIF4G2 EIF4G3 EIF5 EIF5B ELF1 ELK3 ELL2 EMB EML4 EMP3 ENC1 EPB41 EPB41L4A EPHA1 EPSTI1 ERAP2 ERMP1 ERN1 ESF1 ESYT2 ETS1 EVI2B EZR FAM107B FAM133B FAM161A FAM32A FAM43A FAM76B FAM78A FASTK FAU FBXO32 FBXW7 FCER1G FCGR3A FCHSD1 FCN1 FCRL3 FCRL6 FGFBP2 FHL3 FKBP11 FKBP5 FLNA FMNL1 FNBP1 FNDC3B FNIP1 FNTB FOS FOSB FOSL2 FOXK2 FOXN3 FOXP1 FRA10AC1 FSAF1 FTH1 FTL FUOM FUS FUT7 FXN FXR1 FXYD2 FYB1 FYN GAA GADD45A GADD45B GALNT1 GAPDH GBE1 GBP1 GBP2 GBP4 GBP5 GCC2 GCHFR GFOD1 GIMAP2 GIMAP4 GIMAP7 GLRX GMFG GNE GNG11 GNG2 GNLY GNPTAB GOLGA4 GOLGB1 GOPC GORAB GPATCH11 GPATCH2L GPM6B GPR155 GPR183 GPR65 GPRIN3 GRAP2 GRB2 GSDMD GSTK1 GTF2I GTPBP8 GYPC GZMA GZMB GZMH GZMK GZMM H1-10 H1-2 H1-3 H1-4 H2AZ2 H3-3A H3-3B H3C4 H4C3 H4C8 HAUS6 HCST HDAC1 HDAC10 HELB HERC1 HERC4 HERC5 HERPUD1 HERPUD2 HEXIM1 HINT1 HIP1 HLA-A HLA-B HLA-C HLA-DMA HLA-DPA1 HLA-DPB1 HLA-DQA1 HLA-DQA2 HLA-DRA HLA-DRB1 HLA-E HLA-F HMGB1 HMGB2 HMGN1 HMGN2 HMGN3 HNRNPA1 HNRNPA2B1 HNRNPA3 HNRNPDL HNRNPH1 HNRNPM HNRNPU HNRNPUL1 HOPX HP1BP3 HPF1 HPS3 HSP90AA1 HSP90AB1 HSP90B1 HSPA5 HSPA8 HSPB1 IBTK ID1 ID2 ID3 IDI1 IDS IER2 IER5 IER5L IFI16 IFI27 IFI30 IFI44 IFI44L IFI6 IFIT1 IFIT2 IFIT3 IFITM2 IFITM3 IFNG IFRD1 IFRD2 IGF2R IK IKZF2 IKZF3 IL18R1 IL18RAP IL27RA IL2RB IL2RG IL32 IL7R ING2 INPP4B INTS6 IPO8 IQGAP1 IQGAP2 IRF1 IRF2BP2 IRF7 IRF9 IRS2 ISG15 ISG20 ITGA1 ITGA4 ITGA6 ITGAL ITGB1 ITGB2 ITM2A ITM2B JAK1 JOSD1 JUN JUNB JUND KAT6B KAT7 KCNAB2 KCTD18 KDM5A KDM5B KHDRBS1 KIDINS220 KIF13A KIF20B KIF21A KIF2A KLF12 KLF2 KLF3 KLF6 KLHL2 KLRB1 KLRC1 KLRC2 KLRC3 KLRC4 KLRD1 KLRF1 KLRG1 KLRK1 KMT2A KMT2C KMT2E KNOP1 KNSTRN KPNB1 KRIT1 KTN1 LAG3 LAIR1 LAIR2 LARP7 LASP1NB LBH LCOR LCP1 LDHA LDHB LEF1 LEMD3 LENG8 LEO1 LEPROTL1 LGALS1 LILRB1 LIM2 LIMD2 LIME1 LITAF LLPH LMNA LPGAT1 LRIF1 LRP2BP LRRFIP1 LRTM3 LSP1 LTA LTB LUC7L LUC7L3 LUZP1 LY6E LYAR LYRM2 LYRM9 LYST LYZ MACF1 MAF MAL MAP1LC3A MAP2K4 MAP3K1 MAP3K2 MAP3K3 MAP3K8 MAP7D3 MAP9 MAPKAPK2 MATK MAZ MBD4 MBP MCL1 MCM2 MDM2 MDM4 ME2 MED31 MEF2D MESD METRNL MFAP1 MIA2 MIB2 MIDEAS MIDN MIER3 MIF MINDY2 MLLT1 MLLT6 MOB4 MPHOSPH8 MPHOSPH9 MRPS31 MRPS5 MSL3 MSN MSTO1 MT-ATP6 MT-CO1 MT-CO2 MT-CO3 MT-CYB MT-ND1 MT-ND2 MT-ND3 MT-ND4 MT-ND4L MT-ND5 MT-ND6 MT1E MT2A MTIF3 MTLN MTRFR MX1 MX2 MXI1 MYADM MYBL1 MYC MYCBP2 MYEF2 MYH9 MYL12A MYL5 MYL6 MYNN MYO1F MYO1G MYOM2 MZT1 N4BP2L2 NACA NAP1L1 NCOA1 NCOA7 NCOR1 NCOR2 NCR1 NCR3 NCSTN NDUFA2 NDUFAF2 NDUFB2 NEMF NEU1 NFATC2 NFATC2IP NFIL3 NFKB1 NFKBIA NFKBIZ NHERF1 NIN NISCH NKG7 NKTR NME2 NMT2 NOSIP NPM1 NQO2 NR3C1 NR4A2 NRBP1 NRIP1 NSA2 NSD2 NSMCE3 NSRP1 NUB1 NUCB2 NUCKS1 NUCLEOLIN NUFIP2 NUMBL NXT1 OAS1 OASL OAZ1 ODC1 ODF2L OFD1 OGA OPA3 OPTN ORMDL1 ORMDL3 OTULIN OTULINL OXNAD1 P2RY8 PABPC1 PACS2 PAFAH1B1 PAG1 PARP14 PARP9 PASK PATL2 PATZ1 PCBP1 PCNP PCNX4 PCSK7 PDCD4 PDCD5 PDE4B PDE4D PDE9A PDIA3 PDIA6 PDP2 PDXDC1 PEAK1 PFDN5 PFN1 PHACTR2 PHACTR4 PHF11 PHIP PHPT1 PIEZO1 PIGM PIGW PIK3R1 PIM1 PIM3 PKNOX1 PLAAT4 PLAC8 PLCG2 PLEK PLEKHB2 PLSCR1 PMAIP1 PNISR PNN PNPLA8 PNRC1 POLD3 POLE3 POLK POLR1F POLR2A POLR2B POLR2I POLR2J3 POMP PPBP PPIA PPIB PPIG PPM1K PPP1R10 PPP1R12A PPP1R15A PPP1R2C PPP2R1A PPP2R2A PPP2R5A PPP2R5C PPP4R3A PRDM1 PRDM2 PREX1 PRF1 PRKAR2B PRKCB PRKCH PRKDC PRMT2 PRP4K PRPF38B PRPF40A PRRC2B PRRC2C PRSS23 PRSS53 PSIP1 PSMA4 PSMA7 PSMB10 PSMB8 PSMB9 PSMD9 PSME1 PSME2 PTBP3 PTCD2 PTGDS PTGER2 PTGER4 PTMA PTMS PTPN2 PTPN4 PTPN6 PTPRA PTPRC PTPRE PUM2 PYHIN1 R3HDM1 RAB5IF RAB8B RABEP2 RABGAP1L RABL6 RAC2 RACK1 RALBP1 RANBP2 RAP1B RAP2B RASA2 RASA3 RASAL3 RASGRP1 RASSF1 RASSF5 RB1 RB1CC1 RBBP6 RBM24 RBM25 RBM26 RBM27 RBM38 RBM39 RBM41 RBM43 RBM5 RBPJ RCAN3 RDH11 RDH5 REEP5 REL RESF1 REST RFC1 RGCC RGS1 RGS2 RHOC RHOF RHOH RIC8A RICTOR RIF1 RIOK3 RIPOR2 RLF RNASEH2B RNASEK RNF11 RNF125 RNF13 RNF169 RNF19A RNF213 RNMT RO60 ROCK1 ROPN1L RORA RP9 RPAP2 RPL10 RPL10A RPL11 RPL12 RPL13 RPL13A RPL14 RPL15 RPL17 RPL18 RPL18A RPL19 RPL21 RPL22 RPL23 RPL23A RPL24 RPL26 RPL26L1 RPL27 RPL27A RPL28 RPL29 RPL3 RPL30 RPL31 RPL32 RPL34 RPL35 RPL35A RPL36 RPL36A RPL36AL RPL37 RPL37A RPL38 RPL39 RPL4 RPL41 RPL5 RPL6 RPL7 RPL7A RPL7L1 RPL8 RPL9 RPLP0 RPLP1 RPLP2 RPS10 RPS11 RPS12 RPS13 RPS14 RPS15 RPS15A RPS16 RPS17 RPS18 RPS19 RPS2 RPS20 RPS21 RPS23 RPS24 RPS25 RPS26 RPS27 RPS27A RPS27L RPS28 RPS29 RPS3 RPS3A RPS4X RPS4Y1 RPS5 RPS6 RPS6KA3 RPS7 RPS8 RPS9 RPSA RRP15 RSAD2 RSBN1L RSF1 RSRC2 RSRP1 RTEL1 RTF1 RTKN2 RUFY2 RUNX2 RUNX3 RWDD1 S100A10 S100A11 S100A4 S100A6 S100A8 S100B S1PR5 SAMD3 SAMD9 SAMD9L SAMHD1 SASS6 SAT1 SATB1 SBDS SCAF1 SCAF11 SCAMP3 SCLT1 SCLY SCML1 SDCCAG8 SDF2L1 SDR39U1 SEC61A1 SEC61B SEC62 SELENOK SELENOS SELL SEPTIN1 SEPTIN11 SERF2 SERPINI1 SERTAD1 SET SETD2 SETDB1 SF1 SFI1 SFPQ SH2D1A SH3BGRL3 SH3BP5 SIL1 SLAMF7 SLC11A1 SLC2A3 SLC33A1 SLC35B2 SLC38A1 SLC38A2 SLC39A10 SLC4A10 SLC4A7 SLFN5 SLTM SLU7 SMAD7 SMC2 SMC3 SMC4 SMC5 SMC6 SMCHD1 SMG1 SMIM10L1 SMYD2 SNRNP200 SNRPB2 SNX2 SNX3 SOCS1 SOCS3 SORL1 SOS2 SOX4 SP100 SPN SPOCK2 SPON1 SPON2 SPPL2A SPRY2 SPTAN1 SPTBN1 SPTY2D1 SQSTM1 SREK1IP1 SRGN SRPRA SRRM1 SRRM2 SRSF10 SRSF11 SRSF2 SRSF3 SRSF5 SRSF7 SSB SSR4 ST6GALNAC6 STAG1 STAG2 STAT1 STAT2 STAT4 STK17A STK17B STK25 STK38 STMN1 STRIP1 SUCLG1 SUGP2 SUGT1 SVIP SYNE1 SYNE2 SYNGR1 SYNM SYTL2 SYTL3 TAF1D TAGAP TAGLN2 TANC2 TAX1BP1 TBC1D23 TBCA TBX21 TC2N TCEA1 TCF25 TCF7 TECPR1 TENM1 TENT4A TENT4B TENT5C TERF2IP TET2 TFAM TFDP2 TGFBR3 TGOLN2 THOC2 THOC7 THUMPD2 TICAM1 TIGIT TIMP1 TLE4 TLE5 TLN1 TM9SF1 TMCO1 TMED2 TMEM107 TMEM120B TMEM265 TMEM70 TMEM91 TMF1 TMPRSS13 TMSB10 TMSB4X TMTC4 TNF TNFAIP1 TNFAIP3 TNFAIP8 TNFRSF10B TNFRSF18 TNIK TNRC6B TNRC6C TOB1 TOB2 TOE1 TOLLIP TOMM7 TOP1 TOX TP53INP1 TP53INP2 TPM3 TPM4 TPP1 TPR TPT1 TRA2A TRA2B TRAF3IP3 TRAF5 TRANK1 TRAPPC6B TRAT1 TRIB2 TRIM22 TRIM38 TRIM44 TRIP11 TSC22D1 TSC22D3 TSPYL2 TTC14 TTC3 TTC38 TTF1 TTLL5 TTN TUBA1A TUBA1B TUBA4A TUBB2A TUBB4B TUT4 TXNIP TYMP TYROBP U2SURP UBA1 UBA52 UBB UBC UBE2G2 UBE2L6 UBE2S UBE3A UBQLN1 UBXN4 UCP2 UFL1 UPF3A UQCRB USP12 USP16 USP21 USP27X USP8 USP9Y UTP20 UTRN VAPB VCL VCPKMT VIM VPS13C VPS13D VSIR WBP11 WBP4 WDR26 WDR59 WIPF1 WIPI2 WSB2 XAF1 XBP1 XCL1 XCL2 XPA XPC XPO1 XRN2 YAF2 YBX1 YBX3 YIPF1 YIPF3 YIPF4 YME1L1 YPEL3 YPEL5 YTHDC1 YWHAB YWHAZ ZBED4 ZBTB1 ZBTB16 ZBTB38 ZBTB48 ZC3H13 ZC3H15 ZC3H8 ZC3HAV1 ZCRB1 ZEB2 ZFAND2A ZFP36 ZFP36L1 ZFP36L2 ZGLP1 ZKSCAN5 ZMAT1 ZMYM5 ZMYND8 ZNF106 ZNF207 ZNF292 ZNF326 ZNF331 ZNF33B ZNF432 ZNF44 ZNF451 ZNF516 ZNF580 ZNF683 ZNF830 ZNHIT6 ZRANB1 ZRANB2 ZSWIM9

Column: jciinsight-9-176963-s182.xls-NK-genes
Genes (1457): ABCA2 ABCD2 ABHD17A ACACB ACADSB ACER3 ACSF3 ACTB ACTG1 ACTN4 ADAM8 ADAMTS1 ADAR ADCK5 ADD1 ADD3 ADGRE5 ADGRG1 ADK AFAP1L2 AGAP1 AGFG1 AGO3 AHI1 AHNAK AIF1 AKAP13 AKAP17A AKAP8L AKAP9 AKNA AKR1C3 ALG10B ALG13 ALG2 ALOX5AP AMT ANKIB1 ANKRD11 ANKRD12 ANKRD28 ANKRD36 ANKRD36C ANKRD44 ANKRD46 ANKRD49 ANKS3 ANKS6 ANXA1 AOAH AP1G1 AP2B1 AP4B1 APC APOBEC3H APOBR APOL6 AREG AREL1 ARGLU1 ARHGAP11A ARHGAP18 ARHGAP30 ARHGAP4 ARHGEF1 ARHGEF12 ARHGEF3 ARHGEF7 ARID1B ARID4A ARK2C ARL14EP ARL4C ARPC2 ARPC3 ARPC5L ARRDC2 ASCL2 ASH1L ASPM ATAD2B ATAD5 ATF4 ATF7IP ATG2A ATM ATP11B ATP13A4 ATP23 ATP5F1E ATP7A ATPAF1 ATRX ATXN3 AUP1 B2M B3GALNT2 BAG4 BAIAP2 BAX BAZ2A BAZ2B BCL11B BCL2 BCL7B BCL9L BCLAF1 BDP1 BFSP1 BHLHE40 BIN3 BIRC3 BLTP1 BNC2 BOD1L1 BPTF BRCA1 BRCA2 BRD10 BRD2 BRD7 BRWD1 BST2 BTBD8 BTG1 BTG2 BTN3A2 C12orf57 C12orf75 C1RL C1orf162 C1orf35 C1orf56 C9orf85 CABLES2 CADM1 CALD1 CALM1 CALR CARD16 CARD6 CASP8 CASP8AP2 CAST CBFA2T2 CBLB CBX5 CC2D1A CCAR1 CCDC112 CCDC14 CCDC146 CCDC171 CCDC186 CCDC34 CCDC71 CCDC78 CCDC85C CCDC88B CCL28 CCL3 CCL3L1 CCL4 CCL4L2 CCL5 CCND2 CCNH CCNL1 CCT6B CD160 CD2 CD226 CD247 CD38 CD3D CD3E CD3G CD44 CD52 CD63 CD69 CD7 CD74 CD8A CD99 CDCA2 CDK10 CDK13 CDK3 CDKN1C CEBPB CEBPD CEBPZ CELF1 CELF2 CEMIP2 CENPB CENPF CENPW CEP120 CEP126 CEP164 CEP290 CEP295 CEP350 CEP78 CERCAM CERS4 CFDP1 CFL1 CFLAR CHAF1A CHAMP1 CHD2 CHD4 CHD8 CHD9 CHI3L2 CHMP1B CHST2 CIAO1 CIP2A CIRSR CITED2 CLEC2B CLEC2D CLEC4D CLIC1 CLIC3 CLIP1 CLK1 CLK3 CLSTN3 CLU CMC1 CMKLR1 CMTR2 CNOT10 CNOT7 CNPY4 CNTRL COL6A2 CORO1A COTL1 COX4I1 CPLANE1 CPT1A CRACR2B CREBRF CREM CRIP1 CSGALNACT2 CSKMT CST3 CST7 CTDSP2 CTNNBL1 CTPS1 CTR9 CTSC CTSD CTSO CTSW CUL4B CWF19L2 CX3CR1 CXCR4 CYB5D2 CYBA CYFIP2 CYTH1 D2HGDH DAAM1 DBI DCAF5 DCAF8 DCP1B DDIT4 DDX17 DDX3X DDX3Y DDX46 DDX5 DDX6 DDX60L DENND2D DENND3 DENND4A DGKZ DHFR2 DHRS12 DHX36 DICER1 DIP2A DLG1 DLGAP5 DMPK DMTF1 DMXL1 DNAAF2 DNAH6 DNAJA1 DNAJB1 DNAJB11 DNAJB14 DNAJC17 DNAJC2 DNAJC7 DNASE1 DNM1L DNM3 DNMT1 DOCK5 DOK2 DOLK DOP1A DPP8 DRC2 DSTN DTHD1 DTX3L DUSP1 DUSP2 DUSP5 DUSP6 DYNC1LI1 DYNC2I1 DYNLL1 EEF1A1 EEF1B2 EEF1D EEF1G EFHD2 EFNA5 EGR1 EHD1 EIF1 EIF1AX EIF2AK2 EIF2S2 EIF3B EIF3G EIF3J EIF4A1 EIF4G3 EIF5B EMP3 ENC1 EPC1 EPSTI1 ERCC6L2 ERGIC1 ERICH1 ERICH3 ERN1 ERO1B ESF1 ETFB ETFBKMT ETS1 EWSR1 EXTL2 F2R FAM111B FAM133B FAM217B FAM53B FAM53C FAR1 FAR2 FAU FBP1 FBXL20 FBXO38 FBXW5 FCER1G FCGR3A FCRL3 FCRL6 FER FGFBP2 FGFRL1 FKBP11 FKBP15 FKBP5 FLNA FMNL1 FNDC3B FOS FOSB FOSL2 FOXK1 FOXP1 FRMD4B FRMD6 FSAF1 FTH1 FTL FTSJ3 FUS FXYD5 FXYD7 FYB1 GAB3 GADD45A GADD45B GALNT3 GAPDH GATAD1 GBA1 GBP2 GBP5 GCC2 GCHFR GDF11 GFOD1 GGA1 GGA2 GIMAP4 GIMAP5 GIMAP7 GK5 GKAP1 GLIPR1 GLRX5 GNAL GNB5 GNG11 GNG2 GNLY GNPTAB GOLGA4 GOLGA8A GOLGA8B GOLGB1 GP1BB GPATCH11 GPATCH2L GPR155 GPR183 GPR65 GPRIN3 GRAMD2B GRK2 GSAP GSE1 GSTM3 GSTP1 GZMA GZMB GZMH GZMK GZMM H1-0 H1-10 H1-2 H1-3 H1-4 H1-5 H2AJ H2BC21 H2BC9 H3-3A H3-3B H4C3 HAVCR2 HBA1 HBA2 HBS1L HCST HDAC10 HDAC6 HDAC7 HDIP1 HEATR1 HEG1 HELZ HERC1 HERC4 HERC5 HERPUD1 HES4 HEXA HEXD HEXIM1 HEY2 HIC2 HIP1R HIPK1 HIPK2 HLA-A HLA-B HLA-C HLA-DPB1 HLA-DRA HLA-DRB1 HLA-E HLA-F HMGB1 HMGB2 HMGN2 HNRNPA1 HNRNPA2B1 HNRNPH1 HNRNPU HOPX HP1BP3 HPS4 HSH2D HSP90AA1 HSP90AB1 HSP90B1 HSPA5 HSPA8 HSPH1 HYCC2 HYOU1 IARS2 ICE1 ID1 ID2 IDH1 IDI1 IER2 IER3 IER5 IFI16 IFI27 IFI27L2 IFI35 IFI44 IFI44L IFI6 IFIT1 IFIT2 IFIT3 IFITM2 IFITM3 IFNG IFRD1 IFT74 IGF1R IGF2R IGFBP7 IKBKB IKZF1 IKZF2 IKZF3 IL18RAP IL1R1 IL2RB IL32 IL7R ING3 INPP4A INTS5 IQGAP1 IQGAP2 IRAK1 IRF1 IRF3 IRF4 IRF7 IRF9 ISG15 ISG20 ISG20L2 ITGA4 ITGAL ITGAX ITGB1 ITGB2 ITK ITPK1 ITPR2 ITSN2 IVNS1ABP JADE1 JADE2 JAG1 JAK1 JAKMIP2 JMJD1C JUN JUNB JUND KAT6A KAT6B KATNIP KCNAB2 KCNN4 KDM1B KDM2A KDM5A KDM5B KEAP1 KIAA0319L KIDINS220 KIF13B KIF20B KIF21A KIN KIR2DL1 KLB KLF12 KLF2 KLF4 KLF6 KLHDC10 KLHDC4 KLHL21 KLHL24 KLHL9 KLRB1 KLRC1 KLRC2 KLRC3 KLRD1 KLRF1 KLRG1 KLRK1 KMT2A KMT2C KMT2E KMT5B KNOP1 KRT72 L3MBTL3 LAG3 LAIR1 LAIR2 LARP7 LASP1NB LAT2 LCORL LCP1 LDLR LENG1 LGALS1 LIG3 LIME1 LIPT1 LITAF LMF2 LMLN LMNA LNPEP LPCAT1 LPP LRIF1 LRRC27 LRRC8C LRRFIP1 LRTM3 LSM8 LST1 LTB LTK LUC7L3 LY6E LYAR LYST LYZ MACF1 MADD MAF MAFB MAGI2 MAP3K8 MAP7D3 MAPK8IP3 MARCHF8 MARCKS MAVS MBD4 MBNL1 MBTPS2 MCL1 MCM8 MCTP1 MDM2 MDM4 MECP2 MED9 MEF2A MEGF9 METRNL METTL3 METTL5 MFAP1 MFN2 MGAT1 MGAT4A MGAT5 MIA2 MIA3 MIB1 MICA MICOS13 MIF MIGA1 MKI67 MLH1 MLH3 MLLT3 MORC2 MPHOSPH8 MPHOSPH9 MPRIP MRGBP MRPL16 MT-ATP6 MT-CO1 MT-CO2 MT-CO3 MT-CYB MT-ND1 MT-ND2 MT-ND3 MT-ND4 MT-ND4L MT-ND5 MT-ND6 MT2A MTIF3 MTLN MTMR6 MTMR9 MTRF1 MTSS1 MX1 MX2 MXI1 MYBL1 MYCBP2 MYH9 MYL12A MYL6 MYO1F MYO1G MYO9A MYO9B MYOM2 N4BP2L2 NAA15 NAA40 NACA NACC2 NARF NAT14 NBEAL2 NBPF26 NCAM1 NCAPH2 NCOA2 NCOA6 NCOR2 NCR3 NDRG1 NDUFAF2 NDUFB2 NDUFS1 NEB NEMF NEU1 NFAT5 NFATC2 NFATC2IP NFE2L1 NFIX NFKB1 NFKBIA NKG7 NKTR NLRC5 NLRP1 NME2 NOP14 NOP9 NOPCHAP1 NOTCH1 NPC1 NPEPPS NPIPB4 NQO1 NR1D1 NR1D2 NR2C2AP NR4A1 NR4A2 NRIP1 NSA2 NSL1 NSRP1 NSUN3 NT5C2 NTNG2 NUCB1 NUCLEOLIN NUP153 NUP210 OAS1 OAS3 OASL OBSCN OCIAD2 ODAD4 ODC1 ODF2L OFD1 OGA ORAI2 OS9 OSBPL5 OTUD7B OTULIN P2RX4 P2RX5 P2RX7 P3H4 PABPC1 PAG1 PARP12 PARP14 PARP15 PARP9 PCF11 PCIF1 PCM1 PCNT PCNX1 PCNX4 PCSK5 PCSK7 PDCD4 PDE3B PDE4D PDGFRB PDIA3 PDS5A PDZD4 PF4 PFDN5 PFKP PFN1 PGGHG PGPEP1 PHACTR2 PHC3 PHETA1 PHF20L1 PHIP PHLDB2 PHPT1 PHYH PIAS1 PIBF1 PIDD1 PIK3C2A PIK3C3 PIK3R1 PILRB PIM3 PIP5K1C PLAAT4 PLAC8 PLCB1 PLCG2 PLCXD1 PLD3 PLEK PLEKHA5 PLEKHF1 PLEKHM3 PLLP PLSCR1 PLXDC2 PLXND1 PMAIP1 PMEPA1 PNISR PNKP PNN PNPLA2 PNRC1 POC5 POGZ POLB POLE POLM POLR2J3 POLR3GL POM121 POP1 POU2F2 PPBP PPFIA3 PPIA PPIB PPIG PPIL2 PPIP5K2 PPP1R10 PPP1R12A PPP1R15A PPP1R2C PPP1R9A PPP2R5C PPP2R5E PPP3CA PPP6R1 PRDM1 PRDM4 PREX1 PRF1 PRKD2 PRMT2 PRP4K PRPF38B PRR11 PRR14L PRR5L PRRC2C PRSS23 PRSS57 PSAP PSD4 PSMA7 PSME1 PSME2 PTCD2 PTCH1 PTGDS PTGER2 PTGER4 PTMA PTMS PTPN12 PTPN7 PTPRA PTPRC PTPRE PTTG1 PURA PXYLP1 PYHIN1 R3HDM2 RAB11FIP1 RAB11FIP2 RAB12 RAB3IP RAC2 RACK1 RAD50 RALGAPA2 RAMP1 RANBP2 RAPGEF1 RAPGEF2 RAVER1 RAVER2 RB1CC1 RBBP6 RBM23 RBM25 RBM3 RBM38 RBM39 RBM41 RBM4B RBMS1 RBMS2 RDH5 REEP4 RESF1 REV3L REXO2 RGS1 RGS12 RGS18 RGS2 RHBDF2 RHOBTB3 RICTOR RIF1 RIOK3 RIOX1 RIPOR2 RLIM RNF19A RNF213 RNF215 RNF217 RNMT RNPC3 RO60 ROCK1 RORA RP9 RPAP2 RPAP3 RPL10 RPL10A RPL11 RPL12 RPL13 RPL13A RPL14 RPL15 RPL17 RPL18 RPL18A RPL19 RPL21 RPL22 RPL23 RPL23A RPL24 RPL26 RPL27 RPL27A RPL28 RPL29 RPL3 RPL30 RPL31 RPL32 RPL34 RPL35 RPL35A RPL36 RPL36A RPL36AL RPL37 RPL37A RPL38 RPL39 RPL41 RPL5 RPL6 RPL7 RPL7A RPL8 RPL9 RPLP0 RPLP1 RPLP2 RPN2 RPP38 RPS10 RPS11 RPS12 RPS13 RPS14 RPS15 RPS15A RPS16 RPS17 RPS18 RPS19 RPS2 RPS20 RPS21 RPS23 RPS24 RPS25 RPS26 RPS27 RPS27A RPS27L RPS28 RPS29 RPS3 RPS3A RPS4X RPS4Y1 RPS5 RPS6 RPS6KA5 RPS7 RPS8 RPS9 RPSA RPTOR RRBP1 RRM2 RSAD2 RSRC2 RSRP1 RTF1 RTKN2 RTN4IP1 RUNX3 S100A10 S100A11 S100A12 S100A4 S100A6 S100A8 S100A9 S100B S100Z S1PR5 SAG SAMD9 SAMD9L SAMHD1 SAPCD1 SASS6 SAT1 SC5D SCAI SCLT1 SCML4 SDF2L1 SEC11C SEC22C SEL1L SELENOS SELL SELPLG SEMA4D SEPTIN7 SERAC1 SERF2 SERTAD1 SETBP1 SETD1B SETD2 SETD7 SETX SFXN5 SH2D3C SH3BGRL3 SH3BP2 SH3PXD2A SHPK SHPRH SIGMAR1 SIMC1 SIPA1 SIPA1L1 SIRT5 SLA SLAMF6 SLAMF7 SLC14A1 SLC16A6 SLC16A7 SLC20A1 SLC2A3 SLC35A4 SLC38A2 SLC38A7 SLC39A10 SLC39A11 SLC3A2 SLC44A2 SLC5A3 SLC75A1 SLFN11 SLFN12L SLFN13 SLFN5 SLTM SLX4 SMAD2 SMAD3 SMAD7 SMARCC1 SMC4 SMCHD1 SMG1 SMG5 SMG7 SMURF2 SNX13 SNX14 SOCS1 SOD2 SOS1 SOX4 SP100 SPART SPAST SPATA13 SPCS3 SPEN SPG11 SPG7 SPIDR SPINK2 SPN SPOCK2 SPON2 SPOUT1 SPTLC2 SRBD1 SREBF2 SREK1IP1 SRGN SRRM1 SRSF1 SRSF11 SRSF2 SRSF3 SRSF5 SRSF7 SSBP4 ST3GAL1 STARD3NL STARD4 STARD7 STAT1 STAT4 STIM2 STMN1 STX2 STX7 SUGP2 SUGT1 SULT1A1 SUN1 SUN2 SYCE1L SYF2 SYK SYNE1 SYNE2 SYNGR1 SYTL1 SYTL2 SYTL3 TAF1C TAF3 TAGLN2 TAOK3 TARBP1 TARS3 TASOR TBC1D10B TBC1D5 TBCD TBCEL TBCK TBX19 TBX21 TCAF1 TCEAL4 TCF25 TCF7 TCHP TENT2 TENT4A TENT4B TGFBR1 TGFBR3 THEM4 TICAM2 TIGIT TIMP1 TKFC TKTL1 TLE4 TM9SF1 TMC6 TMC8 TMED5 TMEM107 TMEM123 TMEM128 TMEM131 TMEM131L TMEM168 TMEM175 TMEM191B TMEM200A TMEM39A TMF1 TMIGD2 TMSB10 TMSB4X TMX4 TNF TNFAIP3 TNFRSF18 TNFRSF1B TNFRSF4 TNFSF10 TNFSF4 TNIP2 TNNT3 TNPO1 TNRC6A TNRC6B TNRC6C TOGARAM2 TOMM40L TOMM7 TOP2B TPM1 TPM3 TPM4 TPST2 TPT1 TRAIP TRAK1 TRANK1 TRAPPC10 TRAT1 TRERF1 TRIM22 TRIM23 TRIM28 TRIM35 TRIM38 TRIM56 TRIP11 TRIP12 TRMT10B TRMU TROAP TSC1 TSC2 TSC22D3 TSHZ1 TSPYL2 TSPYL4 TTC14 TTC3 TTF1 TTLL3 TTLL4 TTN TTPAL TUBA1A TUBA1B TUBB1 TUBB4B TUBD1 TUT4 TUT7 TXK TXNIP TXNL4B TYROBP TYW3 TYW5 UBA52 UBAP1L UBB UBC UBE2S UBE4A UBXN2A UBXN4 UBXN7 UGP2 UIMC1 UNC13D UNC50 UPF2 UPF3A URB2 USF3 USO1 USP34 USP40 USP8 UTRN VCAN VCL VIM VIPR2 VMP1 VPS13A VPS13C VPS13D VPS16 VPS37B WBP4 WDR20 WDR24 WDR74 WIPI1 WSB1 XAF1 XCL1 XCL2 XIAP XPC XPNPEP2 XPO1 XRN1 YES1 YIPF4 YKT6 YME1L1 YPEL5 YTHDC2 YY2 ZAP70 ZBED1 ZBTB1 ZBTB16 ZBTB20 ZBTB34 ZBTB37 ZBTB43 ZBTB44 ZBTB7A ZC3H12D ZC3H13 ZC3H6 ZC3H8 ZC3HAV1 ZCRB1 ZDHHC21 ZEB2 ZFC3H1 ZFP1 ZFP14 ZFP36 ZFP36L1 ZFP36L2 ZFPL1 ZFPM1 ZFYVE21 ZGLP1 ZKSCAN1 ZMAT1 ZMAT3 ZMYND8 ZNF124 ZNF141 ZNF217 ZNF256 ZNF26 ZNF276 ZNF292 ZNF331 ZNF37A ZNF438 ZNF445 ZNF493 ZNF559 ZNF585A ZNF600 ZNF606 ZNF644 ZNF683 ZNF7 ZNF791 ZNF827 ZNF83 ZRANB2 ZSWIM6

Column: jciinsight-9-176963-s185.xlsx-Fig2B-Feature
Genes (24): BCL11B CCL5 CD83 CD8B CST3 FCGR3A GNLY GZMA GZMB GZMK HLA-DQA1 IL32 IL7R ITGB1 JCHAIN KLRB1 LST1 MS4A1 NKG7 RTKN2 S100A8 S100A9 SYNE1 TCL1A

Column: jciinsight-9-176963-s185.xlsx-SF5-Expression_of_genes_in_cluster_1
Genes (34): ADAR CMPK2 DDX60 DDX60L DHX58 DTX3L EIF2AK2 EPSTI1 HELZ2 HERC5 HERC6 IFI44 IFI44L IFI6 IFIH1 IFIT1 IFIT3 IFIT5 IRF9 ISG20 LY6E MAD2L1BP MX1 NT5C3A OASL PARP12 PARP9 PI4K2B PNPT1 RSAD2 SAMD9 SAMD9L XAF1 ZCCHC2
